Paper: PMC11017791
Gene lists read by software from the paper's tables and supplementary files (Rummagene). Names were converted to human gene symbols, whatever the organism studied; row order is not kept.

Column: mmc1.pdf-1-Unnamed_0
Genes (23): ABL1, ANKRD26, ARAF, ASXL1, BAK1, BAX, BCL2, BCL2L1, BIRC3, BRAF, BTK, CALR, CARD11, CBL, CD274, CD79B, CEBPA, CSF3R, CXCR4, DDX41, DNMT3A, ETNK1, EZH2

Column: mmc1.pdf-1-Unnamed_2
Genes (23): FLT3, FOXO1, FYN, GATA1, GATA2, HAVCR2, ID3, IDH1, IDH2, IKZF1, IRF8, JAK2, JAK3, KIT, KRAS, MAP2K1, MCL1, MPL, MYD88, NOTCH1, NPM1, NRAS, PDCD1LG2

Column: mmc1.pdf-1-Unnamed_5
Genes (19): PHF6, PIGA, PLCG1, PLCG2, RHOA, RUNX1, SETBP1, SF3B1, SH2B3, SRSF2, STAT3, STAT5B, STAT6, TCF3, TET2, TP53, U2AF1, XPO1, ZRSR2

Column: mmc1.pdf-6-Gene
Genes (8): ASXL1, DNMT3A, EZH2, SF3B1, TET2, TP53, U2AF1, ZRSR2

Column: mmc1.pdf-7-U2AF1
Genes (6): ASXL1, DNMT3A, STAT3, TET2, TP53, U2AF1
